Paper: PMC8257609
Source: Rummagene, which extracts columns of genes from supplementary tables. Genes are given as human symbols even where the study used another organism, and not in the table's order.

Column: 41416_2021_1399_MOESM1_ESM.docx-2-ABL1
Caption: lesions and the appearance of new lesions. Patients’ characteristics are summarised in Supplementary Table **S1**  SUPPLEMENTARY DATA
Genes (9): ALK, BRAF, CDH1, CSF1R, APC, CTNNB1, AKT1, ATM, CDKN2A

Column: 41416_2021_1399_MOESM1_ESM.docx-2-EGFR
Caption: lesions and the appearance of new lesions. Patients’ characteristics are summarised in Supplementary Table **S1**  SUPPLEMENTARY DATA
Genes (9): ERBB2, ERBB4, GNA11, FBXW7, EZH2, FGFR1, FGFR2, FGFR3, FLT3

Column: 41416_2021_1399_MOESM1_ESM.docx-2-GNAS
Caption: lesions and the appearance of new lesions. Patients’ characteristics are summarised in Supplementary Table **S1**  SUPPLEMENTARY DATA
Genes (9): JAK2, IDH1, HRAS, JAK3, HNF1A, IDH2, GNAQ, KDR, KIT

Column: 41416_2021_1399_MOESM1_ESM.docx-2-KRAS
Caption: lesions and the appearance of new lesions. Patients’ characteristics are summarised in Supplementary Table **S1**  SUPPLEMENTARY DATA
Genes (9): MPL, NOTCH1, MLH1, PTEN, NRAS, NPM1, PDGFRA, PIK3CA, MET

Column: 41416_2021_1399_MOESM1_ESM.docx-2-PTPN11
Caption: lesions and the appearance of new lesions. Patients’ characteristics are summarised in Supplementary Table **S1**  SUPPLEMENTARY DATA
Genes (9): SRC, TP53, VHL, STK11, SMO, RET, SMAD4, RB1, SMARCB1

Column: 41416_2021_Article_1399.nxml--Sample
Caption: Nineteen cfDNA samples presented sequence variants in other genes of the tested panel (Table **4**)  Mutational status of the other genes of the panel on cfDNAFBXW7APCSMAD4TP53GNASMAP2K1PIK3CA
Genes (5): KRAS, CDH1, APC, PDGFRA, PTEN

Column: 41416_2021_Article_1399.nxml--Gene_ID
Caption: Nineteen cfDNA samples presented sequence variants in other genes of the tested panel (Table **4**)  Mutational status of the other genes of the panel on cfDNAFBXW7APCSMAD4TP53GNASMAP2K1PIK3CA
Genes (7): APC, TP53, PIK3CA, MAP2K1, GNAS, FBXW7, SMAD4
